Paper: PMC6377072
Gene lists read by software from the paper's tables and supplementary files (Rummagene). Names were converted to human gene symbols, whatever the organism studied; row order is not kept.

Column: v1.xml-Table_I-Macrophage_MMPs1
Genes (8): MMP10 MMP12 MMP13 MMP14 MMP28 MMP7 MMP8 MMP9
